Paper: PMC10307624
Gene lists read by software from the paper's tables and supplementary files (Rummagene). Names were converted to human gene symbols, whatever the organism studied; row order is not kept.

Column: 41590_2023_1522_MOESM2_ESM.xlsx-Supp_Table9-Unnamed_3
Caption: and integration with innate immune signatures from AD and MS models (Extended Data Fig. **1**)  Supplementary Tables 1–16 and table legends
Genes (766): CSNK1E AFF4 ATF7IP2 CENPU PDCL3 EAF1 VIPAS39 SRSF9 MPP1 MACROH2A1 FYRD1 THOC2 STXBP5 HIRIP3 TERF1 ITPRID2 CBX8 SPECC1 TASOR RBM33 UBAP2L CBL NADK ARHGAP25 LEO1 SEC31A SP110 TJAP1 AVIL GRK2 H1-4 ACIN1 WDR77 LACTB2 RBSN TTF2 KBTBD11 VAV3 KANK2 HDGFL2 XPC LMNA ARHGAP10 UNK ASPH TRAPPC10 MED19 NUP88 GNL3 PIKFYVE NKTR NOMO3 C5AR1 DYRK1B CC2D1B ZC3H14 PAK4 FASN DDX21 DNMT1 IRF2BP2 RAI1 PLA2G4A PINX1 NIN ALDH1A2 SHTN1 PRKAA1 ATN1 FKBP15 GNL1 MLF2 RPL28 RAB7A HIPK2 BUD13 SETD2 MEAK7 SSH3 NCOA5 DDX54 DIDO1 TRPM7 ALKBH5 BNIP3L MAFK POLA1 DTL SH3GL1 SSR3 CARHSP1 BRAF GPR3 TSPYL1 LIMK2 APEX1 HELB TCF20 SFSWAP CCT7 MED1 GTF2F1 PRRG3 PHF2 PPP1R12A NFAT5 TRIP12 RPS19BP1 TP53BP1 NUFIP2 GPATCH8 RPS6KA3 NAA50 AEBP2 ZSWIM8 RBMXL1 PSMA3 HFM1 TEP1 STMN1 ZDHHC14 UHRF1 H2AX BCL6 INPP5D SH2B2 INTS12 PEX1 G3BP1 APOBR PAPOLG RBM39 AARSD1 LIMD2 SOCS5 HPS5 ARHGEF7 PRKD2 ORC1 PRRC2A PLEKHO2 LIMA1 EIF4EBP1 IWS1 TK1 RNMT FOXK1 POLR1F SMAD2 RALBP1 INCENP RBM25 DPY19L1 IFI35 FOSL2 CIC PPP2R5E H1-5 MYL9 WDR7 LBR MEF2A RTN4 LSM14A FRMD4A LSP1 DPYSL2 SH3TC2 BLNK BCL9 LARP1 NCF2 ANKRD17 ZSWIM2 DKC1 CDK14 ILF3 QTRT1 ADAMTS12 MCRIP1 ARHGAP17 DTX3L NAB2 TBC1D24 EML3 FLI1 MCOLN2 SETD5 FZD1 FNBP1 NPM1 SCRIB E2F4 TMPO NSUN2 ATRX DBR1 PCBP1 NUCKS1 TOE1 ANAPC1 GIGYF1 PUM1 TLK1 RICTOR RAVER1 ICE1 TAF1A BCLAF3 UBE2E1 EIF4G1 RPL6 PI4K2A UVRAG SFR1 SPHK2 PIK3AP1 COPG1 HNRNPD AFTPH H2BC5 MSH6 SCN9A TRMT6 MON2 UTP11 CDK12 SUN1 MYH9 MCM4 DSN1 ATAD5 RSL1D1 PRKAB1 ADD1 SLBP TRIM28 IL1RAP CCDC93 GTSE1 CENPC RB1 RANBP2 VGLL4 TIAM2 BAD MORC3 CDKN2AIP LAMTOR1 COPG2 LRCH4 PPP6R1 SMARCC2 EPB41L2 DENND1A XRCC1 USP14 MTA3 ZNF148 CREB3L2 LUZP1 EPS15L1 GNL2 ZNRF2 TTLL12 ITPR3 LPXN ETV3 GSK3A NSRP1 RAF1 LUC7L3 PURB PIK3R5 TBC1D10B KRT82 PABIR1 SUPT5H SRSF6 UCKL1 FBL DTD1 NSFL1C TPX2 PLEKHA1 VIM RIF1 POLR2A GIGYF2 PGK1 MELK CEP85 WNK1 POLA2 GPSM3 FRS2 ARLN TPRN TUBB OTUD7B PANK1 ARL6IP6 HNRNPK UFD1 PPIG WWP2 WDR45 AWAT1 NIPBL PRKAR1A REPS1 HDAC1 PHAX CHAF1B NFKB1 EP400 EIF4EBP2 BACH1 PHC3 MTIF3 HMGCR CHD1 MTDH FCHO2 ZNF318 CCDC6 DOCK5 GMIP CAST WIPI2 CDYL RPS6 DNAJC5 LTV1 RBM15B PRKCH CHAMP1 HECTD1 DCK TPR PPP1CB ZCCHC8 RPL15 SMARCC1 TOP2B TBC1D22A SURF6 MSX2 BAZ1A HELZ ZNF516 C1orf52 APOBEC1 SAMHD1 LAP3 WASHC2A PIAS1 ZDHHC5 THUMPD1 APBB1IP EXOSC10 NFATC2 CELSR1 ACACA ROCK1 FGD6 SMCR8 BCLAF1 LMNB1 SH3PXD2A ELOA ANP32A IMPDH2 PRKRA LARP4B PDHA1 ENO1 UBFD1 PID1 EIF4ENIF1 UBN2 NUP214 KIF3C ATP2A2 PHF6 NFAM1 PDPK1 RPL19 SLC23A2 EXOSC5 CDK17 DOP1B CHAF1A UBR4 CSTF2 FRMD8 FUT7 ASPSCR1 OSBPL8 NDRG2 HNRNPU RREB1 NOP58 VAMP3 TMEM201 LSM12 PAK2 CFAP298 C9orf78 DSTN BRIP1 RECQL5 FRMD4B KHDRBS1 SRRT LDHD PRPF38B CCNE2 CEP170 COMT SNIP1 NONO SZRD1 PCM1 MATR3 STK10 CEP55 WDR12 SLX4 KDM7A ZNF800 LAYN NSD2 MAP2K5 XRN2 TAL1 FHOD1 KIF15 ARNT UBE3A SIPA1L1 ARID4B PPP1R9B OIP5 MAPK14 WDR81 PRPF38A PSMA1 SLCO4A1 SEMA4A DYNC1H1 H1-3 CAMKK2 CNOT12 ARGLU1 SIK3 FGD2 RPL12 HCLS1 RPRD2 ELAVL1 NHSL3 RBM17 UBXN6 CLSPN INPP5F EBAG9 MARCKSL1 NUDT5 NUP35 ARVCF RHOT1 CHEK1 INTS13 ETHE1 PPP1R18 C2CD2L PLEKHA2 TOR1AIP1 THRAP3 CAD TXLNA CANX WAPL CHLSN FGR CDH2 GTF2F2 CRELD2 RGL2 SHC1 IRF2BPL MARF1 MAP3K20 BLTP1 VPS13C CDYL2 HNRNPA0 BBX RCSD1 MACIR DFFA SPTBN1 NELFE SREK1IP1 DYNC1LI1 ENSA RRS1 EIF4B PPP1R12C NECAP1 BRCA1 PCBP2 PPFIBP1 ZFP36L2 WDR74 BORCS6 RPL3 SENP3 CLMB PSME2 CDK7 SNX8 KIF18A TFPT USP39 PEA15 TICRR CDK13 PHF23 BMP2K SGTA ZNF586 CHD8 DCP1A NCKIPSD MDM2 SOWAHC BOD1L1 GNG5 ADD3 ZNF687 POM121 SRSF10 PHF11 EEPD1 RBPJ DIS3L2 PRKCD SRGAP2C YBX1 NCBP3 TUT1 DGCR8 PRAG1 SENP7 MEF2D MTFR1L MAPK3 NELFB EEF2K RASA4B SH3BP1 RFTN1 ATG16L2 MAP7D1 RBM10 NCBP1 CERT1 USP36 WDR91 SETSIP GAS2L1 FRA10AC1 TRA2B LARP7 API5 MICALL2 USP15 VDAC1 WIPF1 NUCB1 RFX5 KHSRP RDH13 KAT14 YBX3 LDLRAP1 SQSTM1 SPOUT1 PRP4K ARFGEF2 STXBP5L PIMREG CCNY CEBPD SH3KBP1 IGF2BP1 BIRC6 STX4 SLC20A1 GRAMD1B MCM2 GTF2I RPL13 NUP93 PELP1 EIF3CL LRRC8D CBFB TOMM34 BIN1 ABCC3 PUM2 DNM1L RBL1 SND1 SUCLA2 TMEM51 UTP18 CENPP ZNF609 ZFP36 NUMB CREB1 UBN1 ANKIB1 SCARF1 ACSL5 GPR183 MDFI NUCLEOLIN DEPDC5 EDC3 TLE4 SRRM2 SRSF7 DOCK2 ZC3HC1 MYBBP1A FAF1 ITPR2 TAF1C DOCK8 CCDC86 HIVEP2 PSIP1 DENND4C FANCD2 ZMYM5 MINDY1 EIF3F MTA1 PARP14 NES CUL4B PPM1H LIN54 LEMD2 MEPCE VASP SMG7 ENPP2 TCF12 DOCK11 RIN2 MCRIP2 SCAF1 ARFGEF1 POLDIP3 PSMF1 FAM53B YTHDC1 PRPF31 GATAD2B LRRC43 LRRFIP1 ARFGEF3 MAP1S DOK1 EIF5B OSBP THSD4 JUN NFKBIB H4C9 EEF1G ABI1 SNX17 EIF3B SUMO1 NDRG1 SCFD1 H1-2 INPP5B CYBA DCAF5 SRSF2 BAIAP2 BAG6 WAC NOP56 SLTM SCAF8 RBBP6 IRF2BP1 PHKA2 IRF3 KIF20B MBD3 CHCHD2 EP300 LCP2 KIF22 ELAC2 RERE BAZ1B PHACTR4 SLC26A2 GAPVD1 VDAC2 RUBCN CTTNBP2NL PTPRC MLH1 CDKN1A BAG3 INTS3 FYB1 ATXN3 KAT7 SYMPK NELFA RHBDF2 UBXN1 CCDC88B KPNA6 PLEC PCIF1 EPS8L2 RBM7 CDK4 PRRC2C ZFR SAFB2 ATF7IP UFC1 PLEKHM1 MYCBP2 DDX3X SLC43A2 PDLIM2 SIPA1L3 PLCL2 RGS14 RBBP8 PEAK1 MAPKAP1 ZCCHC9 RABEP1 GTPBP4 CWC22 ELL AAK1 PITPNM2 RSBN1

Column: 41590_2023_1522_MOESM2_ESM.xlsx-Supp_Table11-Unnamed_1
Caption: and integration with innate immune signatures from AD and MS models (Extended Data Fig. **1**)  Supplementary Tables 1–16 and table legends
Genes (146): PRKCQ IKBKB EIF2AK2 MAP2K7 INSR MAPK10 PDK3 RPS6KA3 CDK7 CDK4 MAPK13 RPS6KB2 PTK2B PRKCE MAP3K1 NUAK1 CHEK2 MAP3K6 MAPK1 LIMK2 CDK5 RPS6KB1 LATS1 TAOK2 CAMK4 HIPK1 SIK1 PDPK1 PRKAA1 PRKACB STK3 MAPKAPK5 CAMK2G PRKCG PRKCB FGR RPS6KA4 CDK1 CDK9 PRKG1 WEE1 TBK1 CDK2 MAP3K12 CAMK1 PRKACG ROS1 RIPK1 PRKDC CDK6 CDK16 ARAF PIM3 GRK6 PIK3CA EEF2K PAK1 CHEK1 PRKCH MAP3K5 AKT3 PIM2 MAP3K8 PRKACA MAPK3 MAPK14 NEK2 RPS6KA1 NEK9 PDK4 MKNK2 PIM1 PKMYT1 PDK1 MAPK9 PDK2 RET CDK12 AKT1 SYK PKN1 GSK3B AKT2 DYRK1B PLK3 PRKCA MAP2K4 PRKCI SIK3 SGK3 MAP2K1 DYRK2 ZHX2 CSNK1D AURKA CDC7 MAP2K3 UHMK1 DYRK1A KSR1 BRAF TESK2 PAK4 ROCK1 GUCY2C CAMK2B CSNK1A1 PRKCD PTK2 PRRT2 LYN BCR MAPKAPK2 WEE2 RAF1 RPS6KA5 IKBKE MKNK1 ATM SRC LRRK2 PAK2 ERBB2 HIPK2 CAMK2A PLK1 MTOR MELK CLK1 AURKB MAPK8 NUAK2 PKM CDK17 MAP2K6 SGK1 GSK3A EPHA2 LIMK1 PRKD1 MAPK7 LMTK2 PRKD2 CSNK2A1 STK39 PRKAA2

Column: 41590_2023_Article_1522.pdf-11-Unnamed_14
Genes (13): PDK2 OPA1 MAPKAPK2 PAK2 CSNK2A1 RPS6KA1 PRKACA RPS6KA3 MAPK1 PLK1 SGK1 PRKACG PRKCG
